Paper: PMC5367890
Gene lists read by software from the paper's tables and supplementary files (Rummagene). Names were converted to human gene symbols, whatever the organism studied; row order is not kept.

Column: v1.xml-Table_1-Gene_Symbol
Genes (11): SLC6A4, FAAH, DBH, OPRM1, TPH2, DRD3, MAOA, HTR2A, BDNF, NR3C1, COMT
